Paper: PMC12214809
Source: Rummagene, which extracts columns of genes from supplementary tables. Genes are given as human symbols even where the study used another organism, and not in the table's order.

Column: 41598_2025_Article_4982.nxml-Table_3-Isoforms; 41598_2025_Article_4982.nxml-Table_4-Isoforms; 41598_2025_Article_4982.nxml-Table_5-Isoforms; 41598_2025_Article_4982.nxml-Table_6-Isoforms; 41598_2025_Article_4982.nxml-Table_7-Isoforms; and 5 more
Genes (5): CYP1A2, CYP2C19, CYP2C9, CYP2D6, CYP3A4
